Paper: PMC7890809
Source: Rummagene, which extracts columns of genes from supplementary tables. Genes are given as human symbols even where the study used another organism, and not in the table's order.

Column: 13287_2021_2209_MOESM2_ESM.docx-0-Gene
Caption: Quantitative real-time polymerase chain reaction (qRT-PCR) analysis of enzymic antioxidant (SOD1, SOD**2**)  Additional file 2:. Table S2. Primers used for qRT-PCR analysis
Genes (12): SOD3, GPX2, GPX3, GPX5, GSTZ1, SOD2, GSS, CAT, GSR, GPX4, SOD1, GPX1
